Paper: PMC4609422
Source: Rummagene, which extracts columns of genes from supplementary tables. Genes are given as human symbols even where the study used another organism, and not in the table's order.

Column: CMMM2015-462363.nxml--Gene_name
Caption: genes in some previous studies, which implies our method is quite effective. Please see **Table 3**  21 significant candidate genes with P value 0 which have been reported to be related to prostate cancer in previous studiesNCOA1CREBBPB2MSSTFGFR2S100A4GNRHRC9CKLFKRT8LHCGRTRIM13PDGFBACOX3SFTPDCX3CR1CDKN1CCYP24A1GSTA2TNFRSF10BPKP1
Genes (21): CDKN1C TRIM13 GSTA2 GNRHR CX3CR1 PKP1 TNFRSF10B CYP24A1 C9 KRT8 CREBBP PDGFB ACOX3 B2M NCOA1 LHCGR CKLF SFTPD S100A4 SST FGFR2
